Paper: PMC9886283 (part 53 of 238)
Gene lists read by software from the paper's tables and supplementary files (Rummagene). Names were converted to human gene symbols, whatever the organism studied; row order is not kept.

Column: Table1.XLSX-target_module_up_symbol-Unnamed_228
Caption: Click here for additional data file
Genes (2413): AARS1 AATF ABCA7 ABCB4 ABCC2 ABCC3 ABCC5 ABCC6 ABCE1 ABHD17B ABHD6 ABLIM3 ABTB2 ACAA1 ACACA ACAD10 ACAP1 ACE ACIN1 ACKR1 ACKR4 ACLY ACOT11 ACOT13 ACOT7 ACSL3 ACTN3 ACVR1 ACVRL1 ACYP1 ADA2 ADAM10 ADAM11 ADAM19 ADAM23 ADAM28 ADAM30 ADAMTS1 ADAMTS6 ADARB1 ADAT1 ADCK2 ADCY3 ADCY7 ADD3 ADGRB2 ADGRE5 ADGRF5 ADGRG1 ADGRG2 ADH1C ADIPOQ ADIRF ADK ADRA2A ADRB1 ADRM1 ADTRP AEN AFF4 AGER AGFG2 AGL AGPAT4 AGR2 AHCTF1 AHSA1 AIDA AIM2 AIRIM AK1 AKAP13 AKAP9 AKIRIN1 AKR1B1 AKR1C2 AKR1C3 AKR7A3 AKT1 AKTIP ALDH1A3 ALDH1L1 ALDH5A1 ALDOC ALG3 ALOXE3 AMD1 AMDHD2 AMOT AMT ANAPC1 ANAPC5 ANGPTL2 ANKHD1 ANKRD1 ANKRD10 ANKRD12 ANKRD46 ANKRD6 ANKS1A ANKZF1 ANO1 ANO10 ANO2 ANP32A ANP32B ANXA4 ANXA5 ANXA7 AOC3 AP1G1 AP1S1 AP2B1 AP5Z1 APBB2 APOE APPBP2 AQP1 AQP5 AQR ARAP1 ARAP3 ARFGAP2 ARFIP2 ARHGAP19 ARHGAP35 ARHGAP6 ARHGEF2 ARHGEF7 ARID3B ARID5B ARIH1 ARL15 ARL4A ARL4C ARL6IP5 ARL8B ARMC7 ARMCX2 ARMCX4 ARMCX6 ARPC4 ARPC5L ARSA ARSB ARSD ARSF ASAP1 ASH1L ASL ASMTL ASNS ASPSCR1 ATF1 ATF6 ATF7IP2 ATG12 ATG2A ATG2B ATG4A ATIC ATP11B ATP1B1 ATP2B1 ATP2C2 ATP5F1C ATP5MC1 ATP5MC2 ATP5MC3 ATP5MF ATP5MG ATP5PF ATP6AP1 ATP6AP2 ATP6V0A1 ATP6V0B ATP6V0D1 ATP6V0E2 ATP6V1C1 ATP6V1G1 ATP6V1H ATP7B ATP8B2 ATP9A ATXN1 ATXN10 AURKAIP1 AUTS2 AVEN AVPR1A AXIN1 B3GALT4 B4GAT1 BAALC BACH1 BANF1 BAZ1A BAZ1B BAZ2A BBOX1 BCAN BCL2 BCL2L13 BCL7B BCL9 BCLAF1 BECN1 BEST1 BET1L BHLHE40 BHLHE41 BIN2 BIRC2 BIRC5 BLMH BLNK BLTP2 BLVRB BMI1 BMP2 BMP4 BNC1 BNIP3 BNIP3L BPGM BRAF BRAP BRCA1 BRD3OS BRD7 BRD8 BRINP1 BRIX1 BRPF1 BRSK2 BRWD1 BSN BTBD8 BUB1 BUB3 BUD23 C11orf58 C1GALT1C1 C1RL C1S C1orf159 C1orf174 C2CD2 C2CD2L C2orf68 C2orf72 C3orf18 C5 C5AR1 C5orf15 C6orf62 C9orf78 CA10 CA4 CA5B CA6 CABP1 CACNA1C CACNA1G CACNA2D1 CACNG2 CACNG3 CACNG4 CADM1 CALCOCO2 CALD1 CAMK1D CAMK2B CAPN5 CAPN7 CAPRIN1 CARHSP1 CARS1 CASC3 CASK CASP1 CASP10 CASP2 CASP5 CASP7 CASS4 CAVIN2 CBFA2T2 CBFA2T3 CBLB CBLC CBX3 CBX7 CCDC177 CCDC28A CCDC92 CCL13 CCL16 CCNA1 CCNA2 CCND1 CCND2 CCNF CCNG1 CCNJ CCNL1 CCR1 CCR2 CCR4 CCR5 CCSER2 CCT3 CCT6A CCT7 CD151 CD180 CD22 CD4 CD63 CD7 CD86 CDA CDC123 CDC14A CDC42 CDC42BPA CDC42EP3 CDC45 CDCA3 CDCA4 CDCA8 CDH10 CDH11 CDH20 CDIP1 CDK1 CDK10 CDK11A CDK12 CDK19 CDK20 CDK2AP1 CDK4 CDK5R1 CDK5RAP1 CDK8 CDKN1A CDKN1B CDKN3 CDON CEBPD CEBPZ CELSR1 CEMIP2 CENPE CENPF CENPM CENPQ CEP104 CEP164 CEP170 CEP250 CEP70 CEP72 CEPT1 CERK CERT1 CES1 CES2 CFAP410 CFAP44 CFAP45 CFAP69 CFLAR CFP CGREF1 CGRRF1 CH25H CHAF1A CHD1L CHD3 CHD5 CHEK2 CHERP CHGB CHI3L2 CHKB CHMP1B CHMP5 CHMP7 CHN1 CHORDC1 CHP1 CHPT1 CHRNA10 CHST15 CHTOP CILK1 CIRSR CIT CIZ1 CKS1B CLASP2 CLBA1 CLCC1 CLCF1 CLCN6 CLCN7 CLDN18 CLDN8 CLEC3B CLEC7A CLIC2 CLINT1 CLIP2 CLN5 CLN6 CLN8 CLNS1A CLP1 CLPX CLTCL1 CMC2 CMPK1 CMTM6 CNDP2 CNGA1 CNKSR1 CNNM2 CNOT7 CNPY2 CNPY3 CNR2 COA1 COBL COBLL1 COIL COL14A1 COL17A1 COL1A1 COL3A1 COLEC12 COMMD4 COPB1 COPB2 COPE COPG1 COPS4 COQ10B COQ4 COQ8A COX17 COX7B CPED1 CPLANE1 CPNE7 CPTP CPVL CRAT CRB1 CREB5 CREBBP CRELD1 CRELD2 CRIP1 CRKL CRLF1 CRTC1 CRYBG2 CRYBG3 CS CSE1L CSNK1G1 CSPG5 CSPP1 CSRNP2 CSRNP3 CSTF2T CSTPP1 CTC1 CTDP1 CTLA4 CTNNAL1 CTPS1 CTR9 CTRL CTSD CTSF CTSK CTSO CUEDC2 CUTA CWC25 CX3CL1 CXCL2 CXCL3 CXCL5 CXCL9 CXCR4 CXCR6 CXXC4 CYBRD1 CYP19A1 CYP2J2 CYP2R1 CYP46A1 CZIB DAAM2 DACT1 DAG1 DAGLA DALRD3 DAP DAP3 DAXX DAZAP1 DBF4 DBT DCAF15 DCAF16 DCAF4 DCK DCLK1 DCLRE1A DCP1A DCP2 DCPH1 DCPS DCTD DCUN1D2 DDA1 DDB2 DDHD2 DDIT3 DDIT4 DDO DDRGK1 DDT DDX1 DDX31 DDX42 DDX49 DDX56 DECR1 DEDD DEK DELE1 DENND1B DENND2D DENND4A DENND6B DENR DEPTOR DFFA DFFB DGCR2 DGCR8 DGKI DGLUCY DHDDS DHRS7 DHX16 DHX29 DHX32 DHX35 DIO2 DIPK2B DKC1 DLG3 DLG5 DLX5 DMAC2L DMTF1 DNAAF2 DNAH7 DNAI4 DNAJA1 DNAJB2 DNAJB4 DNAJC3 DNALI1 DNASE1L1 DNM3 DNMBP DNMT1 DNMT3B DNPH1 DOCK1 DOCK6 DOK3 DPP6 DPYSL3 DR1 DRC9 DSC2 DSCC1 DTL DUOX2 DUSP11 DUSP7 DUSP8 DUT DYNC1H1 DYNC2LI1 DYNLL1 DYNLT3 DYRK1B DYRK3 DZANK1 E2F1 E2F2 E2F4 EBNA1BP2 EBP ECD ECHS1 ECI1 ECI2 EDC4 EDEM1 EDF1 EDNRA EED EFCAB14 EFHD1 EFHD2 EFNA4 EFNA5 EFR3B EGF EGFL7 EHBP1L1 EI24 EIF2B4 EIF3D EIF3F EIF4A3 EIF4G1 ELAC2 ELF3 ELF5 ELK1 ELL ELMO3 ELOVL6 EMC1 EMC2 EMC7 EMC8 EMD EML1 EML3 EMP3 EMSY ENC1 ENDOD1 ENO1 ENO2 ENTPD7 ENTREP3 EOLA2 EPB41L5 EPCAM EPHA3 EPHB2 EPM2A EPRS1 ERAP2 ERBB2 ERBB3 ERBB4 ERCC8 ERG ERH ERI2 ERLIN1 ERMAP ERN1 ERO1A ESD ESPL1 ETF1 EVI5 EWSR1 EXOC2 EXOG EXOSC5 EXOSC9 EYA2 EZH2 EZR F3 FABP5 FAIM FAM114A1 FAM124B FAM131A FAM20B FAM8A1 FANCA FANCG FANCI FARSA FASTKD2 FASTKD3 FAU FBLN5 FBXL12 FBXL2 FBXL4 FBXO11 FBXO2 FBXO22 FBXO3 FBXO38 FBXO7 FCER1G FCGR2B FCGR2C FCGR3B FCRL2 FEZ2 FGD6 FGF5 FGFR2 FGL2 FH FHOD3 FIG4 FILIP1L FKBP11 FKBP14 FKBP3 FKBPL FLOT2 FLRT1 FLT1 FLT4 FMO1 FN3KRP FNBP1 FNBP4 FOXE1 FOXF2 FOXM1 FOXO3 FOXO4 FRK FRMPD1 FRMPD4 FRS2 FRZB FTH1 FTSJ1 FZD1 FZD4 G6PC3 GAA GAB1 GABBR1 GABPB1 GABRA3 GABRA4 GABRB1 GABRD GABRE GABRG2 GABRG3 GADD45A GAL3ST1 GALE GALNT12 GAP43 GAR1 GARRE1 GAS6 GATA6 GATAD2A GCC2 GCKR GCLC GCLM GDAP2 GDE1 GDF10 GDI1 GDI2 GDPD5 GEMIN2 GEMIN4 GET1 GFAP GFOD1 GFPT1 GFRA2 GID8 GIMAP5 GINS2 GINS3 GJA4 GJA5 GJB1 GLA GLB1 GLG1 GLRX GLRX3 GLRX5 GLS GLT8D1 GLT8D2 GLUL GMCL1 GMDS GMFB GMIP GMPPA GMPR2 GNA11 GNA13 GNA14 GNA15 GNAI1 GNAO1 GNAZ GNB1L GNB5 GNG10 GNG4 GNL3 GNRH1 GOLGA4 GOLGA8A GPATCH2L GPC1 GPD1 GPER1 GPI GPM6A GPN3 GPNMB GPR153 GPR157 GPR162 GPR37L1 GPR4 GPR85 GPR87 GPRASP1 GRAMD2B GRB10 GRB14 GREB1L GRIA4 GRIK1 GRIK4 GRK3 GRK4 GRM3 GRM5 GRSF1 GRTP1 GSDMB GSDME GSS GSTA4 GSTK1 GSTM3 GSTM4 GSTP1 GSTZ1 GTF2F1 GTF2H1 GTF3C4 GTPBP8 GTSE1 GUCY1A1 GUSB GYG1 H2BC21 H2BC5 HAAO HAPLN1 HAUS4 HBB HBEGF HBP1 HCCS HDAC2 HDAC6 HDDC2 HEATR3 HECTD4 HERC1 HERC6 HERPUD1 HES2 HHEX HINFP HIP1 HIRA HIVEP1 HLA-C HLA-DMA HLA-DPA1 HLA-DQB2 HLA-F HMG20A HMGA2 HMGB2 HMGB3 HMGCR HMMR HNRNPA1 HNRNPA2B1 HNRNPAB HOXA1 HOXA4 HOXA5 HOXC5 HOXC6 HOXC8 HP HPS1 HRH3 HROB HS2ST1 HS3ST1 HSD17B12 HSD17B14 HSPA14 HSPA1A HSPA1L HSPA8 HSPB3 HSPBP1 HSPD1 HTR1E HTR2A HYI HYOU1 IBTK ICAM1 ICAM3 ICAM5 ICMT ID2 IDE IDH3G IDI1 IDUA IER5 IFIH1 IFITM2 IFNAR1 IFNGR2 IFT27 IFT70A IGBP1 IGF2R IGFBP3 IGFBP4 IGHMBP2 IKBKB IKBKE IKZF2 IKZF5 IL13RA2 IL18 IL1B IL2RA IL36R IL6ST ILKAP IMP3 IMP4 IMPA2 IMPDH2 INSIG2 INTS3 IPO5 IPO7 IQCB1 IQCE IQSEC2 IRF1 IRF3 IRS2 IRX4 IRX5 ISG20 ISOC1 ISOC2 ISYNA1 ITGA2 ITGA3 ITGB1BP1 ITGB5 ITGB7 ITM2B ITPKB ITSN2 JAK3 JCAD JCHAIN JHY JMJD1C JOSD1 JPH2 JPT1 JTB KANSL2 KARS1 KAT7 KCMF1 KCNAB3 KCND1 KCNE4 KCNH2 KCNIP1 KCNIP2 KCNJ2 KCNJ4 KCNJ6 KCNK10 KCNK12 KCNK7 KCNMB1 KCNMB3 KCNMB4 KCTD15 KCTD5 KCTD9 KDELR3 KDM1A KDM3B KDR KDSR KEAP1 KHDRBS1 KHNYN KIAA0319 KIAA0753 KIAA1549L KIF14 KIF17 KIF1B KIF1C KIF20A KIF21B KIF23 KIF2C KIF5A KIF5C KIT KITLG KLF4 KLF9 KLHDC3 KLHL20 KLHL21 KLHL24 KLHL9 KLKB1 KNOP1 KPNA1 KPNA5 KPNA6 KPNB1 KPTN KRCC1 KRI1 KRT19 KRT32 KTN1 KYAT3 KYNU L2HGDH LACTB2 LAD1 LAGE3 LAMB1 LAMC1 LAMTOR3 LANCL2 LARP7 LARS2 LASP1 LBR LCN2 LCOR LDHA LEPR LGALS8 LIG1 LIG3 LIMS2 LIN37 LIN7A LIPA LLGL1 LLGL2 LMF2 LMNB1 LONRF3 LOXL1 LPAR1 LPAR6 LPCAT4 LPGAT1 LPIN1 LPL LPP LRBA LRFN3 LRP10 LRRC1 LRRC15 LRRC32 LRRC36 LRRK1 LSG1 LSM14B LSM3 LSM4 LSM7 LTB LTB4R LTBP3 LTF LUC7L3 LY6G6C LYPLA2 LYRM1 LYRM2 LZTFL1 MAD1L1 MAD2L1 MADCAM1 MAFB MAGEF1 MAGEL2 MAGOHB MAGT1 MAL MAN1B1 MAN1C1 MAN2B1 MANSC1 MAP2K3 MAP2K5 MAP3K4 MAP3K7 MAP3K7CL MAP3K8 MAPK1IP1L MAPK7 MAPK8 MAPK8IP1 MAPK8IP2 MAPK8IP3 MAPKAPK3 MARF1 MAST2 MATK MAU2 MBNL2 MC4R MCC MCF2 MCFD2 MCM5 MCM6 MCOLN1 MCTS1 MCUR1 MDH1 MDN1 ME2 MEAF6 MED12 MED25 MED4 MED8 MED9 MEF2C MEGF6 MEIS2 MELK METTL17 MEX3C MFN1 MFN2 MICALL1 MID1IP1 MIEF1 MIER2 MINAR1 MINDY1 MINPP1 MIS18A MKNK2 MLEC MLLT11 MMP1 MMP28 MMP9 MN1 MOCS3 MORC2 MORF4L2 MOSPD1 MOXD1 MPI MPP1 MPPED2 MPRIP MPZL1 MREG MRPL12 MRPL17 MRPL18 MRPL19 MRPL20 MRPL23 MRPL24 MRPL3 MRPL34 MRPL39 MRPL4 MRPL42 MRPL46 MRPL57 MRPS16 MRPS30 MRPS33 MRPS35 MRTFB MRTO4 MSH2 MT3 MTA2 MTFR1 MTG1 MTHFD1 MTMR11 MTMR6 MTOR MTREX MTRF1 MVK MVP MX1 MXD1 MYBL1 MYBL2 MYCBP MYCBP2 MYCL MYD88 MYH14 MYL12A MYO16 MYO5C MYO6 MYOZ3 MYT1L MZT2A N4BP1 N4BP3 NAAA NABP1 NACC2 NAGLU NAGPA NALF1 NAP1L1 NAP1L3 NARS1 NAT10 NAT9 NAXD NBEA NBN NCAPD2 NCAPD3 NCAPG NCAPG2 NCAPH NCF2 NCKAP1L NCOA3 NDC1 NDC80 NDRG4 NDUFA1 NDUFA8 NDUFB2 NDUFB4 NDUFB5 NDUFB7 NDUFS3 NDUFS6 NEB NECAB2 NEDD4L NEFH NEK2 NET1 NEU3 NEUROD2 NEUROD6 NFATC2IP NFATC3 NFATC4 NFE2L2 NFIB NFKB2 NFKBIA NFKBIB NFKBIE NFKBIL1 NFYA NGRN NHEJ1 NHERF2 NHLH1 NHLRC2 NHP2 NINL NIPA2 NIPBL NIPSNAP3B NIT2 NKX3-1 NLRP2 NMD3 NMT1 NMT2 NNMT NNT NOC2L NOC3L NOC4L NOL3 NOL8 NOP2 NOSIP NOTCH1 NPC1 NPDC1 NPEPPS NPM3 NPR2 NPR3 NPY NR1H2 NR2C1 NR2F2 NR4A2 NR6A1 NRBF2 NRDE2 NRIP1 NSD3 NTAQ1 NTF3 NTSR2 NUCB1 NUCB2 NUDT11 NUDT9 NUP188 NUP62 NUP88 NUP93 NXF1 NXPH4 OCEL1 OGDH OGFRL1 OGG1 OLA1 OMD OR10H3 OR12D2 OR12D3 ORAI3 ORC1 ORC3 ORMDL2 OSBPL1A OSBPL2 OSER1 OSGIN1 OSTF1 OSTM1 OTUB2 OVOL1 OVOL2 OXA1L OXCT1 P4HA1 P4HA2 P4HTM PACC1 PACSIN2 PACSIN3 PAF1 PAFAH2 PAICS PAK1 PAK3 PAK5 PALB2 PALM PAMR1 PANK3 PANX1 PAOX PARG PARP1 PARP2 PARVA PATJ PAX3 PAXIP1 PBX1 PCBD1 PCDH17 PCDHB11 PCDHB3 PCDHGC3 PCK2 PCNX1 PCSK1 PCSK2 PCSK7 PCYOX1L PCYT1B PDAP1 PDCD6IP PDE1C PDE2A PDE4A PDE6B PDE8A PDGFA PDIA5 PDLIM3 PDLIM4 PDPR PDYN PEBP1 PECR PEF1 PELI1 PEX10 PEX11A PEX16 PEX3 PEX5L PFAS PFDN2 PFKL PFKP PGAM1 PGD PGLS PGM1 PGM5 PGPEP1 PGRMC1 PHB1 PHC1 PHF8 PHGDH PHKG2 PHLDA2 PHLDA3 PHLPP2 PI4K2A PIAS4 PIBF1 PIGB PIGH PIGK PIGL PIGP PIK3C3 PIK3IP1 PILRA PINK1 PIP4K2B PIP5K1C PIR PITRM1 PKN2 PKP2 PLA2G15 PLAC8 PLAG1 PLAGL2 PLAU PLCB3 PLCH2 PLCL1 PLD3 PLEC PLEK PLEKHA1 PLEKHF2 PLEKHJ1 PLEKHO1 PLEKHO2 PLK1 PLK4 PLP1 PLP2 PLPP1 PLPP2 PLS1 PLSCR1 PLSCR3 PLXNB1 PMAIP1 PMEPA1 PMM1 PMPCA PNKP PNMT PNPLA2 PNPLA6 POLA1 POLA2 POLE POLE2 POLI POLR1C POLR1F POLR2A POLR2D POLR2G POLR2K POLR3K POMGNT1 POP4 POP5 POP7 POR POSTN POU2AF1 POU6F1 PPARA PPCDC PPFIBP1 PPIE PPIH PPM1H PPOX PPP1CA PPP1CB PPP1CC PPP1R10 PPP1R14B PPP1R37 PPP1R3A PPP1R8 PPP1R9A PPP2R2A PPP2R5B PPP3CB PRAF2 PRC1 PRDM10 PRDM2 PRDX1 PRDX3 PRDX4 PRDX6 PRELP PRKAA1 PRKAG1 PRKAG2 PRKAR1A PRKCQ PRKCZ PRKG1 PRKX PRMT1 PRMT5 PROM1 PRORP PROS1 PRPF18 PRPF19 PRPF38B PRPH2 PRPS2 PRR14 PRR7 PRRG4 PRSS23 PRX PSAT1 PSEN2 PSIP1 PSMA1 PSMD13 PSMD3 PSMD6 PSMD8 PSME3 PSMG2 PSORS1C2 PTBP1 PTCH1 PTCH2 PTGES PTGIR PTGS1 PTGS2 PTK2 PTK2B PTP4A2 PTPRC PTPRE PTPRF PTPRT PTPRU PTTG1 PUM2 PUM3 PURA PVR PWP2 PXDC1 PXMP2 QDPR QKI QPRT R3HCC1L RAB11B RAB11FIP2 RAB14 RAB21 RAB22A RAB25 RAB27A RAB31 RAB33A RAB3A RAB3B RAB4A RAB7A RAB9A RAC3 RAD51 RAD51AP1 RAD9A RAE1 RALYL RANBP1 RANGAP1 RAPGEF3 RARRES1 RASA2 RASA3 RASAL1 RASAL2 RASGRF1 RASL11B RASSF8 RBBP4 RBFOX1 RBM10 RBM14 RBM15B RBM23 RBM25 RBM26 RBM28 RBM6 RBM8A RBMS2 RBMX RBP4 RC3H2 RCBTB2 RCHY1 RCN1 RCN2 RDH11 RDH5 RECQL REL RELB RENBP RESF1 REV3L RFC4 RFNG RGL2 RGP1 RGS12 RGS14 RHOBTB1 RHOC RHOH RHOT1 RIC3 RIGI RINT1 RIPK1 RIT1 RLIG1 RMC1 RMND5B RNASEH2A RNF122 RNF123 RNF130 RNF14 RNF167 RNF2 RNFT2 ROCK1 ROGDI RPA1 RPA3 RPAP2 RPF1 RPGRIP1L RPIA RPL11 RPL13A RPL24 RPL26 RPL26L1 RPL27 RPL34 RPL35 RPL35A RPL39L RPL6 RPLP0 RPN2 RPP30 RPP38 RPS13 RPS14 RPS15A RPS16 RPS2 RPS27A RPS4X RPS6KA1 RPS6KB1 RPS7 RPS9 RPUSD2 RRAD RRAGA RRAGB RRAS RRM1 RRP1B RRS1 RSAD2 RSRC2 RSRP1 RSU1 RUNX1T1 RUVBL1 RUVBL2 RXYLT1 RYK RYR3 S100A2 S1PR5 SACK1E SACM1L SACS SAFB2 SAMD14 SAMD4B SAMSN1 SAP18 SAR1B SATB1 SAV1 SBNO1 SBNO2 SCAMP1 SCAMP2 SCAMP5 SCAPER SCARB2 SCARF1 SCCPDH SCD SCEL SCMH1 SCML2 SCN4A SCN7A SCNN1B SCNN1D SCP2 SCRG1 SDC3 SDCBP SDF2L1 SDHAF3 SDHC SEC11A SEC13 SEC16A SEC23A SEC23IP SEC24C SEC24D SEC61A1 SEC61G SECTM1 SEH1L SELL SEMA3F SEMA4D SENP7 SERF2 SERGEF SERPINB7 SETBP1 SETD1B SETD3 SETD6 SEZ6L SEZ6L2 SF3A2 SF3A3 SF3B5 SFN SFPQ SFXN1 SGCB SGCE SGPL1 SH2B2 SH3BGRL SH3BGRL3 SH3BP5 SH3GL1 SH3GLB1 SHANK2 SHARPIN SHQ1 SHROOM2 SHTN1 SIAH1 SIAH2 SIDT1 SIDT2 SIGLEC8 SIM1 SIN3B SIRT2 SIRT3 SIRT4 SIRT5 SIRT6 SKIC3 SKP1 SLAMF8 SLC10A3 SLC11A2 SLC12A5 SLC14A2 SLC15A1 SLC15A3 SLC16A10 SLC1A4 SLC22A17 SLC22A5 SLC23A2 SLC24A3 SLC25A13 SLC25A15 SLC25A20 SLC25A22 SLC25A3 SLC25A38 SLC25A4 SLC25A46 SLC25A5 SLC26A2 SLC27A2 SLC27A3 SLC28A3 SLC29A3 SLC2A10 SLC2A11 SLC31A2 SLC33A1 SLC35A1 SLC35B1 SLC35E2B SLC35F6 SLC37A4 SLC38A7 SLC39A6 SLC3A2 SLC49A3 SLC4A1AP SLC4A3 SLC52A1 SLC5A6 SLC67A1 SLC67A2 SLC6A1 SLC6A12 SLC6A9 SLC7A1 SLC7A11 SLC8A2 SLC9A1 SLC9A5 SLC9A7 SLC9D1 SLCO3A1 SLIRP SLIT2 SLIT3 SLITRK2 SLK SLTM SMAD9 SMARCA4 SMARCC1 SMARCD1 SMC1A SMC3 SMC4 SMUG1 SMURF1 SNAP23 SNAP25 SNAPC4 SNCG SNRPA1 SNRPD1 SNRPE SNRPF SNRPG SNRPN SNTA1 SNW1 SNX11 SNX13 SNX27 SOCS2 SOD3 SON SORBS3 SORCS3 SORD SOX10 SOX13 SOX18 SOX2 SOX3 SOX4 SPAG4 SPAG5 SPAG7 SPARCL1 SPATA7 SPATS2 SPC25 SPDEF SPDL1 SPG11 SPOCK3 SPP1 SPR SPRED2 SPRING1 SPRY1 SPTLC2 SQOR SQSTM1 SRC SREBF2 SRGAP3 SRM SRP54 SRPRB SRRM2 SRSF1 SRSF3 SRSF7 SS18L2 SSBP1 SSBP2 SSH3 SSPN SSR3 SSX7 ST3GAL1 ST3GAL4 ST3GAL5 ST6GALNAC2 ST8SIA3 STAP2 STARD8 STAT3 STEAP1 STEEP1 STIL STIM1 STIMATE STK10 STK24 STK39 STK4 STOML1 STON1 STRADA STS STUB1 STX10 STX6 STXBP1 STXBP2 SUCLG2 SUGP1 SULT1A2 SUMO1 SUPT16H SUPT20H SUPT7L SUSD4 SUSD5 SUV39H1 SV2A SYF2 SYK SYNCRIP SYNDIG1 SYNE2 SYNJ1 SYNPO SZT2 TAB2 TAC1 TAC3 TACC3 TAF13 TAF4B TAF6L TAF7 TAGLN3 TAOK2 TAP1 TAPBP TARS2 TATDN2 TAX1BP1 TBC1D12 TBC1D22A TBC1D30 TBC1D31 TBCC TBP TBPL1 TBR1 TBX5 TBXA2R TCEA2 TCERG1 TCF3 TCF7L1 TCF7L2 TCFL5 TCP11L1 TCTN1 TDG TDP1 TDRKH TEFM TENT5A TEP1 TERF1 TERT TESC TEX10 TF TFAM TFAP2A TFB2M TFCP2 TFPT TGFBR2 TGOLN2 THAP3 THUMPD2 TICAM1 TIMELESS TIMM13 TIMM17B TIMM9 TIMP2 TINF2 TIPARP TIPIN TIPRL TJAP1 TLE2 TLE5 TLK1 TLN2 TLR1 TLR4 TM2D3 TM7SF2 TMBIM6 TMED1 TMED10 TMEM100 TMEM109 TMEM11 TMEM131L TMEM151B TMEM158 TMEM168 TMEM177 TMEM185B TMEM255A TMEM45A TMEM53 TMEM59 TMEM59L TMEM80 TMEM8B TMOD2 TMOD3 TMPO TMPRSS2 TMX1 TNC TNFAIP3 TNFRSF1B TNFRSF21 TNFSF15 TNFSF8 TNFSF9 TNIP1 TNNI3 TNNT3 TNPO2 TOM1 TOMM20 TOMM22 TOMM34 TOMM40 TOP2A TOP2B TOR1AIP1 TOR3A TPCN1 TPGS2 TPMT TPO TPP1 TPP2 TPPP TPSAB1 TPSB2 TPX2 TRA2B TRAF3 TRAF3IP3 TRAF6 TRANK1 TRAPPC12 TRAPPC6A TREM1 TREM2 TRIM2 TRIM21 TRIM28 TRIM32 TRIM46 TRIM8 TRIP11 TRIP13 TRIP4 TRMT11 TRMT2B TRMT61B TRNAU1AP TRO TRPC6 TRPM2 TRPS1 TRPV4 TSC1 TSC2 TSC22D2 TSC22D3 TSG101 TSKU TSNAX TSNAXIP1 TSPAN31 TSPAN7 TSPAN9 TSPOAP1 TSPYL1 TSR1 TTC1 TTC19 TTC39A TTC4 TTC9 TTLL7 TUBB TUBB4A TUBB6 TUBG1 TUFT1 TUG1 TUSC2 TWF2 TXK TXNDC15 TXNL4A U2AF2 UAP1 UBA3 UBAC1 UBAP2 UBAP2L UBE2C UBE2Q1 UBE2W UBE2Z UBFD1 UBIAD1 UBQLN2 UBR7 UBTF UBXN7 UCHL3 UCHL5 UFD1 UFM1 UGCG UGGT1 UIMC1 ULK1 UNC119 UNC45A UNC93A UPK1A URB1 USB1 USP1 USP10 USP14 USP2 USP22 USP27X USP3 USP32 USP33 USP36 USP6NL USP9X UTP18 UTP6 UXT VANGL1 VAPA VAPB VAV3 VCPIP1 VCPKMT VEGFB VGLL4 VKORC1 VLDLR VNN1 VPS13B VPS28 VPS35 VPS37B VPS9D1 VSIG10 VWA5A WAPL WASF3 WASHC3 WDR12 WDR19 WDR3 WDR43 WDR44 WDR45 WDR46 WDR47 WDR7 WDR73 WDR82 WDTC1 WFDC1 WIF1 WIPI1 WSCD1 WWC2 XPO4 XPO6 XPO7 XPOT XRCC5 XYLT2 YBX1 YIF1A YIPF3 YIPF4 YPEL5 YRDC YTHDC1 YTHDC2 YTHDF2 YWHAB ZBTB1 ZBTB22 ZBTB3 ZBTB43 ZBTB6 ZC2HC1A ZC2HC1C ZC3H12A ZC3H7A ZC4H2 ZDHHC13 ZDHHC14 ZDHHC24 ZDHHC7 ZEB2 ZER1 ZFAND5 ZFP2 ZFP36 ZFP37 ZFP64 ZFYVE26 ZKSCAN4 ZKSCAN8 ZMIZ1 ZMPSTE24 ZMYND8 ZNF10 ZNF106 ZNF107 ZNF112 ZNF117 ZNF142 ZNF143 ZNF154 ZNF165 ZNF184 ZNF217 ZNF222 ZNF225 ZNF239 ZNF248 ZNF250 ZNF254 ZNF273 ZNF292 ZNF304 ZNF318 ZNF324 ZNF334 ZNF343 ZNF35 ZNF395 ZNF423 ZNF430 ZNF451 ZNF500 ZNF512B ZNF550 ZNF593 ZNF609 ZNF667 ZNF692 ZNF696 ZNF74 ZNF75D ZNF770 ZNF787 ZNF79 ZNF821 ZNF83 ZNHIT3 ZNHIT6 ZSCAN18 ZSCAN32 ZWILCH ZWINT
